Paper: PMC11406850
Gene lists read by software from the paper's tables and supplementary files (Rummagene). Names were converted to human gene symbols, whatever the organism studied; row order is not kept.

Column: 13071_2024_Article_6471.nxml-Table_2-Gene_ID
Genes (7): EPHB2 H2BC5 LEFTY1 MKI67 MYBL2 NUPR1 TACC1

Column: 13071_2024_6471_MOESM2_ESM.xlsx-Panther_top100-Unnamed_1
Genes (73): ACTB ACTG1 AHNAK ALDOA ANXA2 APLP2 APP ATP1A1 ATP1B1 B2M CA9 CALR CKB ECM1 EEF1A1 EEF1G EEF2 ENO1 ERO1A EZR FTH1 FTL FXYD3 GDF15 GPI GSN HLA-A HLA-B HLA-C HSP90AA1 HSP90AB1 HSP90B1 HSPA8 IGFBP3 ITGB4 ITM2C LGALS3 MYH14 MYH9 NDRG1 OLFM4 P4HB PGK1 PKM PSAP PTMA RACK1 RPL11 RPL12 RPL13 RPL13A RPL26 RPL27A RPL3 RPL37A RPL4 RPL8 RPLP0 RPS11 RPS2 RPS3 RPS4X RPS8 SAT1 TFF3 TMBIM6 TMSB10 TPI1 TPM4 TPT1 TXNIP UBC YWHAZ

Column: 13071_2024_6471_MOESM3_ESM.xlsx-List_of_selected_HOT_UP_NS-ID
Genes (51): ABCG4 ANKRD61 APOA1 ATRNL1 BEND5 CIMIP2B COL20A1 COL9A1 CYP27C1 DNAH9 DNAJB13 FAM228A FGF17 GABBR2 GFY GNG3 GPR17 GPR3 GRIK4 GRIN2C GSG1 HCRTR1 IL18RAP INHBA ITGB3 KCNH4 LOXL2 LRIT3 MB MMP20 MS4A14 NEFM NOVA1 P2RX7 PAGE2 PCDHB16 PCDHB8 PDE6G PTTG2 RAET1E SEMA6B SIX2 SLC47A1 SOX30 STAC2 SYNGR4 TBC1D10C TEX29 TTC9B WNT3A ZMAT4

Column: 13071_2024_6471_MOESM3_ESM.xlsx-Panther_on_HOT_UP_NS-Unnamed_1
Genes (32): ATRNL1 COL20A1 COL9A1 CYP27C1 DNAH9 DNAJB13 FGF17 GABBR2 GNG3 GPR17 GRIK4 GRIN2C HCRTR1 IL18RAP INHBA ITGB3 KCNH4 LOXL2 MB MMP20 MS4A14 NEFM NOVA1 PCDHB16 PCDHB8 PDE6G RAET1E SEMA6B SIX2 STAC2 TBC1D10C WNT3A

Column: 13071_2024_6471_MOESM3_ESM.xlsx-List_of_selected_HOT_DOWN_NS-ID
Genes (136): AADAC ABCA12 ADGRL3 ADH1C AKAP14 ALOX12 ANGPT2 ANGPTL2 APBB1IP ARHGAP11B ATP6V0A4 ATP6V1G2 BIRC5 BMPR1B C14orf39 C7orf57 CASS4 CBLN1 CDC25C CEP55 CHRNA4 CLDN34 CLVS1 CNDP1 CNTLN COL8A2 CPZ CRABP1 CXCR1 CYP2C19 CYP4Z1 DDIAS DEPDC1 DEUP1 DNAI3 DOCK8 DTL E2F8 ENDOU ERCC6L EVC2 EXO1 FAM111B FAM151A FAM156A FANCD2OS FBXL22 FCAMR FCRL2 FHL1 FOXD4L1 GAST GLI1 GLP1R GOLGA6B GOLGA6L4 GPRC5D GRM5 GRPR H2BC13 HCAR3 HECW2 HELLS HMSD HRH4 HS3ST3A1 HSD17B6 HYPK IDI2 IRAG2 ITPRIPL1 KCNJ8 KCNJ9 KCNV1 KIF14 KIF18B KIF20A KIF2C KRT6C L3MBTL4 LGI2 LYVE1 MAJIN MCIDAS MCM10 MCTP1 MRGPRF MUC6 MYH4 MYO3A NCAPH NEIL3 NEK10 NPY1R OLFML2A PCDHA6 PDE3A PDE7B PHACTR1 PIWIL1 PRB3 PRSS33 PTGDR2 RBM11 RFTN1 RGS7 RHBG RIBC2 RPEL1 RPL10L RUMY1 RUMY2 SERPINA6 SFRP5 SHCBP1 SKA1 SKA3 SLAMF6 SLAMF8 SLC34A3 SORCS1 SPC24 SPC25 SPDYE1 TAS2R10 TAS2R31 TDRD5 TENM2 TEX46 TF TRHDE TROAP VCX3B XRCC2 ZNF154 ZSCAN1

Column: 13071_2024_6471_MOESM3_ESM.xlsx-Panther_on_HOT_DOWN_NS-Unnamed_1
Genes (71): AADAC ABCA12 ADGRL3 ADH1C ALOX12 ANGPT2 ATP6V0A4 BMPR1B C14orf39 CASS4 CDC25C CHRNA4 CLVS1 CNDP1 CNTLN CXCR1 CYP2C19 DOCK8 DTL ENDOU EXO1 FCAMR FCRL2 FHL1 FOXD4L1 GLI1 GLP1R GPRC5D GRM5 GRPR HECW2 HELLS HRH4 HS3ST3A1 IDI2 KCNJ8 KCNJ9 KIF14 KIF18B KIF20A KIF2C LGI2 LYVE1 MCTP1 MRGPRF MYH4 MYO3A NEIL3 NPY1R OLFML2A PCDHA6 PDE3A PDE7B PIWIL1 PRSS33 PTGDR2 RBM11 RGS7 RPEL1 SERPINA6 SFRP5 SHCBP1 SKA1 SLC34A3 SORCS1 SPC25 TAS2R10 TAS2R31 TENM2 TF TRHDE
